Paper: PMC9106349
Gene lists read by software from the paper's tables and supplementary files (Rummagene). Names were converted to human gene symbols, whatever the organism studied; row order is not kept.

Column: jci-132-154997-s011.xlsx-List_of_proteins_co-IP-T_Gene_names
Caption: Supplemental table 3
Genes (99): GNAI2 TCP1 LYN SEC22B MYO1E FLOT2 GNAI3 GPC3 ACTB RRAS2 SPINT1 P2RX4 ALPP SNAP23 OCLN ACTG1 TMOD3 RUVBL2 RPN2 MARCKS TUFM CLRN3 GNB1 GNA11 EPB41L2 PALM3 MYO7B TUBB EPB41L1 MYO1D MYO1B SPTBN1 CCT5 MYO1C CAPN2 DIAPH1 SACK1H PRSS8 PRR15L RALB TCHH FOLR1 SUMO1 EIF3A PHGDH COPB1 MYH14 CORO1C VTN ARPC1A ACTN4 FLNA CYBRD1 MYO5B NAT16 CD55 NIPBL PDCD6IP LIMA1 HSP90AA1 UNC45A CLTC VIL1 HMGCS1 FMNL2 CLIC1 PSMC6 CAPZA2 RANBP1 DBN1 CDH1 GANAB CTPS1 NAP1L4 DPP4 CTNND1 TPD52L2 ALPI XPO1 RO60 YES1 AHSA1 WDR12 HSP90B1 CSNK1A1 IARS1 COPG1 TJP1 RPS6KA3 LGALS8 GNAS HSP90AB1 MTHFD1 SPTAN1 LGALS2 MYH10 RPS25 GART AHNAK
